Paper: PMC7617683
Source: Rummagene, which extracts columns of genes from supplementary tables. Genes are given as human symbols even where the study used another organism, and not in the table's order.

Column: EMS205222-supplement-table-Table_6_1.xls-Sheet1-RBBP4_Apical_Pro
Genes (405): SUZ12 RPS17 PSMB6 SLC1A3 CUTA GRB10 MSMO1 TOP2A HES1 CFDP1 CDKN3 SP1 TUBA1A PBK NUP50 ATXN10 LPAR1 EDNRB DMRT3 CNOT1 FMNL2 ZNF260 IQGAP1 RPAIN CENPF FN1 RCN1 ECT2 FLRT3 TUBB4B CKS2 GPM6B SLTM ENC1 APRT PHGDH EIF3G MRPL51 TPGS2 DRAXIN WWC1 SKP1 HSPBP1 CENPE CLIP3 CRMP1 MED27 COX20 RBM6 ALDOC TSPAN18 CKB MRPL17 EIF1B NOLC1 HES6 PSMB5 PPIG OSTC NCAPG GSTP1 CLSTN1 TMEM131 SMG7 ITSN1 LRRN1 APLP2 BABAM1 DNAJC7 RPA1 CDON CEP70 KIF1B RNF26 ACYP1 TRAK1 PTCD3 SOX1 PAK3 MKI67 H2AX CIT ANKRD12 PAX6 MED21 NSG2 CKAP2L TOPBP1 SPARC LONP1 EFNB2 PDIA6 FGFR3 TYMS EIF4EBP1 SFXN1 CCT5 DYNC1H1 MYCBP2 PPP1R9A ZFR RPS15A TTYH1 NDUFB6 PSMC2 G3BP1 KIF23 GPM6A HMGB2 SEMA5A SF3A1 MIS18BP1 MEIS2 LIMS1 NCOA2 DAB1 BNIP3L RYBP COQ2 PPP1R1A ZEB1 POU3F2 SALL2 ASPM ASCL1 TRIM2 NUDCD3 PTN RPS27L ELAVL3 RAD51 SPTSSA MDK JKAMP SRPRB ALDOA MIB1 LHX2 ILDR2 CASQ1 SOX6 KIF4A HSPA4L ARRDC3 NDUFC2 NDRG2 SRGAP2 MAP1LC3B GADD45G ALCAM CCND1 HMMR HS6ST2 TOMM7 ARL6IP1 PRDX2 PAIP2 CASP2 PJA2 RPS9 TSLIG3B KPNA2 LMNB1 UBA2 IPO11 FABP7 RPLP1 DUSP11 TTC4 SDCBP TRIM27 POLR2J TUBA1C MFGE8 SLC1A2 WDR77 PCDH19 CHMP2A NISCH F2R COL2A1 ZBTB20 DEPDC1 UHRF1 BMPR2 NRCAM WDR12 CCNB2 WNK1 XPO6 DDAH1 EIF3B MLLT3 KNSTRN RAB8B NGDN RPS12 ASF1A FSD1L HMGA2 ZFP36L1 RABEP1 VIM LY6E COA3 SAFB2 EMX2 ECHS1 MSI1 TRIOBP NUDT5 PSMD2 RPSA MRPL30 BTG1 LDHA GATAD2A TTC28 ATP6V0B NOTCH2 NDUFV3 CD63 FAM168A ARHGEF39 DTL CNOT2 TMEM50B CUL1 NEUROD2 NUSAP1 RSF1 TUBB3 PRKAR2A ITGA6 TAOK1 SPC25 TFRC ARPP19 PPP1CC MPPED2 SOX21 NCAM1 INTS4 TAF3 CDH4 ZEB2 MMD2 ID4 DNTTIP2 TNPO2 RBM20 BIRC5 CEP55 UBL3 PITPNB CHCHD1 MEGF10 ZWINT ARHGAP33 SFRP1 KIF11 CENPQ EXO1 BZW2 NR2E1 NDUFA7 CTDSP2 PRNP PLCE1 TACC3 DCX GMNN CEP57 WNT7B TOX3 DDAH2 HAX1 SLC25A5 NUF2 TPT1 RIF1 ITM2B HSPD1 CDC27 MRPL57 MIMS2 CELSR1 GRIA2 DCP2 LTBP3 GOT2 NREP POLD1 VANGL2 LRP8 CDCA2 PRRC2C ELAVL4 CCND2 SMC2 EOMES SMG5 CDC25C UBE2C EIF3K RTF1 PYCR2 MAPK1IP1L INSM1 PARVA CAMSAP2 DLGAP5 DBI CCNA2 JUN PPP1R12C TAX1BP1 CDT1 NDE1 TPRG1L ABRACL SOX3 EMX1 CDCA8 DNAJA2 CDCA3 NUDT4 PRC1 CNPY2 FBL SMC4 RPS4X RANGAP1 EIF4G3 NEUROD6 RTN1 NFIB CKAP5 ZRANB1 AZIN1 DAZAP2 RPS11 DYNLL1 PLXNA2 FSTL1 GLI3 SPARCL1 NUCKS1 DPYSL3 CLU UBE2N FOXM1 SORL1 IGFBP5 S100PBP TPI1 PDHA1 STIP1 BRD8 LGALS1 MPDZ GPSM2 TEX261 SLC12A2 CKAP2 CALR MTCL3 PCNP CORO2B DACH1 CCNB1 ZBTB18 ARHGAP5 ZCRB1 GPC1 NOP56 ATF4 AGO2 CERS4 COPB2 ZC3H15 KIF21A CMC1 NTAN1 TRIM59 SAXO6 TRAPPC1 P4HB CNOT10 DCTN1 KIAA1217 CDC20 ZFHX4 MAD2L2 H1-5 RACGAP1 CENPA RPL5 MCM6 SERF2 IGFBPL1 AUTS2 CCT4 PIAS2 DMRTA2

Column: EMS205222-supplement-table-Table_6_1.xls-Sheet1-RBBP4_Basal_Pro
Genes (218): CSRP2 INSM1 FBXO5 APC ABRACL IFT27 PPP3CA NCAPG MTMR4 APP MRPS17 RHNO1 CDCA3 PPIE MIS18BP1 PHF21B SRRM4 ABHD10 MELK POLR2K UBE3C UBE2R2 H1-0 BCL11B UBN2 MFAP4 CIRBP CHMP5 RFC4 EPHA3 EIF3E SPC24 PRRC2C ZBTB38 PSMA6 RFC1 PLAGL1 UBE2C F2R NUSAP1 ANKHD1 HMGB2 NEUROG2 PSMB3 VIM TOPBP1 NSMCE4A CDKN1C CORO1C MKI67 DEK CDCA2 CTNND2 CDCA8 EXOSC10 EZR CKAP2L GRIA2 UBE2I CHRAC1 CBFA2T2 RACGAP1 DENR SMC2 TRAPPC2L TRNAU1AP UBE2E1 ATF7IP H2AX TRIM2 FSCN1 RHBDL3 PKMYT1 RAD51AP1 TYMS AKT3 TNFAIP1 LDHA MYT1L SMARCD1 LIMCH1 SPC25 LRP8 LZTS1 NREP RNASEH2B DLL3 IDH3G TRAPPC1 CORO2B CENPM CUL1 PXMP4 PHC2 EOMES TACC3 H2AC8 NXT1 IPO5 ALDOC SDCBP CENPE LIG1 LSM2 MYO10 UBQLN2 EPHA5 EEF1G TUBG1 SMC4 ELAVL4 RUFY3 PRC1 GLO1 GFM1 ACLY RND3 SMOC1 H1-10 CCNA2 SHCBP1 NSMCE1 PDIA6 TOP1 GLRX2 TOP2A SSTR2 CPLX2 BZW2 GADD45G POLR3K NDC1 PHLDB2 KCNN2 AGO1 LZTFL1 LMAN2L UBA5 PSMG2 NEIL3 PMEPA1 TSLIG3B MDGA1 EFTUD2 IREB2 H2AC15 KLF7 NDUFS8 PBK ELAVL3 JUN CALR TXN CERS4 VDAC2 PCNA CCNB1 YOD1 UTP23 KNTC1 ATAD2 DCLK1 TCF19 GMNN TMEM256 AURKB NIPBL NDUFA10 ETF1 NCAPH AFAP1 CENPW INCENP LBR SEZ6 MEX3A PLCE1 RRM2 TTYH1 KIF22 CEP295 DRAXIN HEG1 NCOA1 PUM2 SMNDC1 LIMD2 SEMA5A CWC15 TM2D1 SMPD2 HES6 IFT43 CENPL COMMD4 CHD7 TSSC4 MYT1 MLLT6 DDX21 ANP32B SRGAP3 RPRD1A ACBD6 MFNG THOC1 CHL1 NOP58 PDLIM4 EIF4A3 SDC3 TIPIN AFF3 NEUROD6 ADCYAP1R1 MRPL30 ELAVL2 CEP290

Column: EMS205222-supplement-table-Table_6_1.xls-Sheet1-RBBP4_Neurons
Genes (587): SERPINI1 GPR85 SRRM1 ANK3 CNR1 TIAM2 RBM22 SMARCA2 UBE2K DLGAP4 ZYG11B NUDT3 PRKAR2B MEF2C PAK1 TRIM9 RTN3 NTRK2 PSD3 DOK5 REEP1 SEMA3C MTFR1L L1CAM CKB UCHL1 MYT1L SBF2 DPYSL4 TMSB4X TTC28 ZNF292 ABRACL MSI2 ARFGAP2 TNIK NFASC CTTN MPPED2 GDI2 RALGPS2 RPAP3 PISD SDCBP TRAK1 AFF2 CALU NCAN SOX6 MRGBP NFIA RUSC1 PITPNA PIN1 CTSB CNTN2 ITPK1 NPTN POU3F1 TGFBR1 DAAM1 LGI1 PTPRA TBR1 PGAP1 PTK2B MYO9A IGFBP3 DPM2 NCOA6 BASP1 WDR26 DCP2 FGFR1 NSMCE4A ROBO1 LRRN3 PPP3CA NIP7 FEZF2 ATP8A1 EIF4G1 RCBTB1 HS3ST4 FLRT2 PDIA6 CUX2 DUSP11 CUX1 KLHL25 CADM1 RNF182 BEX1 LRFN5 NPDC1 CACNB4 SNAP91 BCL2 CXADR MARCHF6 SCAMP2 PHF5A SPOCK1 DDAH1 ITM2B RND2 RASA1 ZRANB2 AUTS2 PAK2 CALM1 USF1 OSBPL6 ILF3 H1-0 DCTN3 ATP5F1B HMGN1 CSPG5 MLLT3 SWT1 PRKAR1A PIN4 PRKAR1B PSMB2 RAI1 PTPRO ACAT1 NDRG1 RRP1 ARHGAP21 DUSP14 CADM2 HM13 ZMYM5 NPY PHACTR1 NAA50 BCL6 ERP29 TIMM13 EPHA3 CALR OSBPL3 SRSF7 VCAN PSME3IP1 NSMF BCL11B PSMD11 RABGAP1L LDHA GRIN1 PTPRZ1 SNF8 NRXN3 PNN CAMK4 HPCA TSHZ3 CBX1 PLXNA4 PRPSAP1 PLCB1 CPSF7 SRSF11 KCNQ3 ZEB2 FOXN3 DAB1 ATP2C1 RPRM RAB18 NEDD4 NDUFS4 GABARAPL2 MAP6 FAM32A ADCY1 DLG3 LMO3 TRAPPC2L RAB10 PPFIA2 CCT4 MAPT ACTR1B PDS5B MRPL20 FOXP2 PFKP CYRIA ATP1B1 RPL27 CYRIB ZNRF2 SLC1A3 GRB10 ADO SLC35F1 PSMD14 JMJD1C MBTD1 PCDH7 LRPAP1 MIDN SEMA6D TENM3 GFUS RPS14 PREX1 RASGEF1B BACH2 PBX1 SF3B3 NEUROG2 FRMD4B CDH4 HTATSF1 NUAK1 SKI IGSF3 CDH11 SRSF2 NEUROD6 CACYBP BRD3 INSM1 VEZF1 NATD1 MGST3 RAF1 INA PARL PTPN4 FBXW7 NRIP1 CNIH3 SLA LYAR PSMC2 PAFAH1B1 TSPAN5 SFXN1 QKI CLVS1 MSMO1 KIF26B ATP2B1 JPH4 CLASP1 ACO2 VBP1 CELF1 TSC22D1 CACNA1E CDK19 ZFAND6 LMO7 CANX ESD TSLIG3A SRRM4 POU3F2 LCORL GABBR1 PSME4 COPB1 KLHDC2 TNFAIP1 RUNDC3A GPC2 FSCN1 NEUROD1 CHL1 EIF4B TMED10 CELF4 LIMCH1 STX7 CCNL2 FOXJ3 CLMP SSH2 EML1 PIK3C2B GABRB2 CHD4 CDC50A WBP1 GABRA2 FAM193B HNRNPUL2 HS6ST2 NIN KIF26A FAM124A ARID4A SF3B1 SSTR2 KIF21B KIT MIEN1 YWHAH CSMD2 MAPRE2 MPC2 ELMOD1 MIF OSBPL1A MAGI3 PPDPF MRPL48 SRSF1 SOX5 SLC6A15 SNRPA1 NFIB SYT1 TAGLN3 SATB1 LEPROTL1 COTL1 FAM107B GMPS PHF23 DST MSRA SLC22A17 UGP2 KIF1A WDR6 KCTD12 NETO2 TMEM108 IDH3A IPO8 TMEM160 CMIP UBAP2 PJA2 LDB2 GRM5 PGM2L1 LCMT1 NDUFB7 SATB2 CD47 SSBP2 CCNI FDFT1 NSG1 TRPC4 PCNX1 HSPA5 H2AZ1 FN1 NUDC NUCKS1 TENM4 B3GAT1 HECW1 NT5C3A LUC7L2 EPHA5 DCAF8 PIK3R3 TCERG1 PLXNA2 AGO1 H2AC25 PPP2R2B CABP1 CHP1 STARD3 KHDRBS3 USP47 CNPY2 HIVEP2 STAM2 GPM6A CDH2 SRRM2 MYEF2 PLK2 PTPRS TMEM222 TRIM67 DYNC1I1 STIP1 ATP6V0A1 TUBA1A ZC3H4 RHOU GRM3 UBR7 GTF2F2 STMN4 PBK MEIS2 GRIA2 DZIP3 SNAP25 CTNND2 ATP5F1D TPP2 PDZRN3 PAM16 HNRNPH1 GRAMD1B NCALD FRRS1L RPS24 EIF1 TPGS2 SCG3 MRPL18 DPY19L1 SOX11 RPL10A FLNA CD24 NEDD4L CNKSR2 LIG1 ACAT2 SYNJ1 NFE2L3 SPTBN2 AKT2 POU2F1 SMIM14 NAGK FKBP4 IFNGR2 SMARCD3 MANF LMO4 MACROD2 CTTNBP2 OPCML IGFBPL1 PPP2R1B FAM114A2 DOCK4 COMMD3 CDC73 PRPF18 RALGAPA1 XPR1 IST1 CAMK2B FXYD6 SND1 NTAN1 NTM PPIL2 POU3F3 ID2 MRPL28 SSBP3 USP48 SEZ6 TMTC4 NRP1 COX14 PTPRR SPARCL1 ACOT7 CSRP2 PHIP GRIN2B NWD2 ZBTB17 PPIG BAG6 DYNLL2 ZBTB18 NEUROD2 NOS1 CDH10 LPL NRCAM ATP2A2 UBB UNC5D WNT7B CCBE1 TUBB2A PNKD GDPD1 ABLIM1 MFF FBRSL1 YBX3 TNR EPHB1 MVB12B MMD2 RBFOX3 UBE2QL1 SYBU ARPP21 JARID2 NRXN1 PTPRD CCNT1 PTN LHX2 STK4 PCDH8 ARHGAP20 RUNX1T1 CCDC174 MRPS17 RORB TAX1BP3 ZCCHC7 ISLR2 TMTC1 MAPK10 RNASEH2B SMS EIF1B FNBP1L ROBO2 FRMD4A DENND5A LMO1 TLE4 RUFY3 H3-3B PRDM8 NCAM1 CALM2 GADD45G VPS29 PSMB4 SCN3B HNRNPDL CLTC ATP5ME DLG2 CAMKV LIN7C RPL36A PRKCE APBB1 CDH13 BEND6 SLC30A10 SORL1 ZBTB20 DIP2C MPPED1 CACNA2D1 ITPR1 ODC1 SRSF10 CLSTN2 WDR13 LRRN1 PTPRK GNG3 MAP1B NNAT MFAP3 NOP10 ACTG1 SH3BGRL2 FOXRED2 FLRT3 PDZD2 EPHA7 EIF3M ATP2B2 FOXP1 FMNL2 RTN1 SETDB1 ZNF106 BAZ2B MEX3B DNAJB14 ST6GAL2 TARDBP VIM

Column: EMS205222-supplement-table-Table_6_2.xls-Suppl_Table_6-2_Figure_6B-RBBP4_bound_and_E12_5_progenitor_enriched_genes
Genes (196): ZRANB1 PAK3 PIAS2 VIM ASCL1 BRD8 CNOT2 ARPP19 CENPQ CKAP5 TAF3 DCTN1 ASPM UBE2C SORL1 CCND1 COA3 CLU CDT1 HSPD1 LMNB1 PAX6 RPS9 LDHA CDC27 FLRT3 CNOT1 LTBP3 WDR77 GLI3 DYNLL1 PPP1CC ENC1 CDH4 DAB1 WWC1 GPM6A ITSN1 SOX21 JUN DDAH1 GPSM2 CORO2B TSLIG3B HMGA2 ITGA6 GSTP1 CHMP2A GPC1 SOX6 ARL6IP1 FOXM1 MED21 ZBTB20 RPS12 SLC25A5 NUSAP1 CLIP3 CDC25C HMGB2 PRDX2 CCT4 FAM168A WNK1 BTG1 EFNB2 MEIS2 TOP2A DTL NEUROD6 PAIP2 UBE2N RPS15A G3BP1 DPYSL3 CDC20 PRC1 ECT2 EOMES NDUFC2 CKS2 CCNB1 NOTCH2 VANGL2 LPAR1 SUZ12 CDCA8 LRP8 AGO2 RBM20 ZBTB18 GATAD2A RPL5 LGALS1 CD63 EIF4EBP1 LRRN1 TFRC CKAP2 AZIN1 DYNC1H1 NCAPG RPLP1 INSM1 P4HB MEGF10 TRIOBP FGFR3 MED27 SEMA5A RPA1 NEUROD2 DMRTA2 TEX261 CCND2 BABAM1 BIRC5 MIMS2 SPARC MAD2L2 SOX1 TRIM27 HAX1 TOX3 CASQ1 TRAK1 SFRP1 HES1 ID4 TOMM7 GADD45G NR2E1 PTN SALL2 POU3F2 PLXNA2 DBI NFIB SLC1A3 SMC2 EDNRB ZFP36L1 PLCE1 CLSTN1 CDON ZEB1 DDAH2 F2R BMPR2 NUCKS1 MLLT3 SLC1A2 IGFBP5 ZEB2 DAZAP2 IQGAP1 CIT SP1 CALR CENPE MIB1 CDCA2 WNT7B NCOA2 RIF1 ELAVL4 DCX NOLC1 SDCBP FN1 MDK CCNA2 CASP2 GRB10 LHX2 PJA2 RACGAP1 TAOK1 AUTS2 KIF23 RSF1 ARHGEF39 SMC4 RTF1 BNIP3L ATF4 RAD51 PPP1R9A RAB8B RPS27L CCT5 MMD2 HSPBP1 DCP2 RYBP PRNP

Column: EMS205222-supplement-table-Table_6_2.xls-Suppl_Table_6-2_Figure_6B-Unnamed_1
Genes (71): MKI67 CDC27 NCAPG BABAM1 CEP55 CDCA8 TTC28 TUBB3 PRC1 DYNC1H1 ZWINT TACC3 DCTN1 KIF23 CENPA RPS27L CHMP2A CCND2 DTL MCM6 GPSM2 NUSAP1 TUBA1A CDC20 HES1 MEIS2 CCNB2 NUF2 CCNA2 EIF4EBP1 TTYH1 RACGAP1 LMNB1 KIF11 CCND1 SPC25 CIT BTG1 UBE2C RAD51 CCNB1 ID4 ECT2 CTDSP2 KIF4A CENPF TAOK1 SDCBP SMC2 IQGAP1 GMNN FOXM1 PAX6 NDE1 CASP2 TUBA1C ZFP36L1 ASCL1 CENPE ARPP19 CDC25C SMC4 CKS2 CDCA2 CKAP2 KNSTRN BIRC5 CDT1 HMGA2 TOPBP1 TUBB4B

Column: EMS205222-supplement-table-Table_6_2.xls-Suppl_Table_6-2_Figure_6B-Unnamed_2
Genes (99): EIF4EBP1 GADD45G CTDSP2 ZWINT TOPBP1 FOXM1 CDKN3 SMC4 NCAPG EXO1 BIRC5 CASP2 TACC3 WDR12 PRC1 TTYH1 CCND1 RPA1 LMNB1 PPP1CC UHRF1 MCM6 KIF23 INSM1 TTC28 SPC25 MIS18BP1 BABAM1 RACGAP1 NUSAP1 KIF4A CENPE CDC27 CEP55 ID4 BTG1 HMGA2 TUBA1A CIT CDC25C NR2E1 MKI67 MEIS2 TRIOBP PAX6 CCNB1 IQGAP1 CHMP2A CDC20 KNSTRN JUN KIF11 DACH1 RPS27L HES1 SDCBP GPSM2 RIF1 CDT1 CDCA3 TUBA1C ASPM SMC2 CDCA8 TOP2A CENPF CKAP5 NUF2 DTL TUBB4B CDCA2 CCNA2 NDE1 SFRP1 TAOK1 CENPQ ARPP19 CCND2 PHGDH CALR GMNN PCNP SAXO6 BRD8 RPS15A CCNB2 CKAP2 AZIN1 ASCL1 CENPA ECT2 MAD2L2 UBE2C CKS2 ZFP36L1 DCTN1 TUBB3 DYNC1H1 RAD51

Column: EMS205222-supplement-table-Table_6_2.xls-Suppl_Table_6-2_Figure_6B-Unnamed_3
Genes (113): CKB PPP1R9A DRAXIN AUTS2 PIAS2 JUN TRAK1 WNT7B COL2A1 GPC1 ID4 EDNRB PPP1CC GPM6B ELAVL3 TUBB3 POU3F2 CASP2 SDCBP NDRG2 ARHGAP33 PHGDH DMRT3 MPDZ CALR SLC1A2 DAB1 CENPF ATF4 VANGL2 ALCAM ZEB2 NFIB PTN MEIS2 CDC20 ASPM EMX2 SOX6 DCTN1 EOMES NUP50 INSM1 SFRP1 GPM6A MIB1 HES1 EFNB2 PLXNA2 LHX2 CLU SRGAP2 SLC1A3 MMD2 HES6 ITGA6 MYCBP2 DBI DMRTA2 LPAR1 ITSN1 ZFP36L1 RACGAP1 NREP ECT2 APLP2 TRIOBP NOTCH2 ASCL1 GLI3 CDON GSTP1 NDE1 FN1 EMX1 FABP7 NRCAM PAX6 DCX TAOK1 PCDH19 ELAVL4 CLSTN1 BMPR2 CRMP1 MDK ZEB1 HMGA2 LRRN1 CELSR1 GATAD2A DPYSL3 ZBTB18 ENC1 IQGAP1 NEUROD6 HMGB2 VIM SALL2 SORL1 NEUROD2 SEMA5A CAMSAP2 PAK3 NR2E1 LGALS1 LRP8 SOX1 CCND1 SUZ12 ATXN10 FLRT3 CDH4

Column: EMS205222-supplement-table-Table_6_2.xls-Suppl_Table_6-2_Figure_6B-Unnamed_4
Genes (95): TAOK1 DRAXIN SLC1A3 SFRP1 FABP7 SRGAP2 DPYSL3 TUBB3 LGALS1 VANGL2 ZEB2 ZBTB18 LRP8 PLXNA2 NRCAM LHX2 POU3F2 INSM1 NEUROD2 ENC1 DCX DMRTA2 GSTP1 JUN ZEB1 NR2E1 GLI3 CCND1 MYCBP2 ALCAM EMX1 SORL1 FLRT3 MDK LPAR1 CDH4 PPP1CC EFNB2 ATF4 RACGAP1 PPP1R9A EDNRB CDC20 PIAS2 EOMES WNT7B ATXN10 NDE1 ID4 TRIOBP CAMSAP2 NREP ITGA6 GPM6B VIM HES1 ASPM DMRT3 HMGA2 PHGDH AUTS2 NEUROD6 HES6 PTN PAX6 ARHGAP33 CLU TRAK1 ITSN1 CALR MIB1 SUZ12 MPDZ MMD2 SOX6 SEMA5A SOX1 CDON BMPR2 PAK3 ASCL1 ECT2 NFIB DBI CELSR1 ELAVL4 DAB1 EMX2 GPM6A CRMP1 APLP2 HMGB2 GPC1 IQGAP1 FN1

Column: EMS205222-supplement-table-Table_6_2.xls-Suppl_Table_6-2_Figure_6B-Unnamed_5
Genes (55): CKS2 DCTN1 CDC25C KIF23 CKAP2 MDK ASPM ZBTB18 RACGAP1 CCND1 TTC28 TOP2A UBE2C MIS18BP1 BABAM1 CHMP2A CENPA CDT1 SPC25 ZWINT HMGA2 PPP1CC CEP55 CDCA2 DYNC1H1 KNSTRN CCNA2 CCNB1 TRIOBP PRC1 CCND2 NUF2 VANGL2 CDCA3 ARPP19 CDC27 CCNB2 ECT2 CDC20 SMC4 NUSAP1 GPSM2 CIT PTN NCAPG KIF4A BIRC5 MAD2L2 POU3F2 SMC2 NDE1 MLLT3 KIF11 PAX6 CDCA8

Column: EMS205222-supplement-table-Table_6_2.xls-Suppl_Table_6-2_Figure_6B-Unnamed_6
Genes (195): LTBP3 SFXN1 PLXNA2 PITPNB TRIOBP CDH4 CASQ1 NDRG2 WDR77 HMGB2 LGALS1 RBM20 EOMES FLRT3 TNPO2 HES1 CDON ECT2 GLI3 PRRC2C ZEB1 HES6 PLCE1 LPAR1 TAOK1 CNOT2 MLLT3 SOX1 TOP2A NR2E1 CNOT1 NOLC1 CEP55 EMX1 SOX6 COL2A1 MSI1 CCNA2 PRDX2 VANGL2 EMX2 BMPR2 CDC25C ILDR2 SOX21 SAXO6 PARVA DPYSL3 SRGAP2 LRP8 SPARCL1 MIB1 ELAVL3 FABP7 CCND1 ZRANB1 SP1 CCNB1 EDNRB NEUROD2 SUZ12 FSTL1 SDCBP SORL1 CIT CLU DBI GSTP1 FN1 MFGE8 WNK1 AUTS2 EXO1 ARHGAP5 CENPF CDC20 RACGAP1 DRAXIN ATF4 ENC1 TPT1 HAX1 DACH1 CELSR1 MKI67 FMNL2 ASCL1 CD63 EIF4EBP1 ASF1A KIF1B SAFB2 PHGDH LRRN1 GPC1 CRMP1 APRT ID4 INSM1 ZBTB18 PTN PAX6 HMGA2 LONP1 WWC1 CUL1 MEGF10 MEIS2 PAIP2 DCX MPDZ DYNLL1 CLIP3 TYMS ZFP36L1 NOTCH2 ITGA6 POU3F2 ALCAM RTF1 BTG1 PIAS2 GPM6A NCOA2 NUP50 HSPD1 PPP1CC IGFBP5 CFDP1 ZEB2 SPARC CKB CEP57 DDAH1 TRAK1 RIF1 ARHGAP33 CLSTN1 ITSN1 MAD2L2 CCND2 IQGAP1 AGO2 NEUROD6 SFRP1 RPA1 LY6E MMD2 PCDH19 MDK PAK3 GMNN NREP P4HB BABAM1 JUN SOX3 DMRTA2 DMRT3 VIM EFNB2 LHX2 ALDOC TUBB3 SEMA5A DCTN1 SLC1A3 SLC25A5 MIMS2 CCNB2 CAMSAP2 NFIB MED27 GATAD2A RCN1 APLP2 MED21 ATXN10 PPP1R9A ELAVL4 NDE1 GPM6B MYCBP2 KIAA1217 CASP2 SLC12A2 CALR SALL2 NRCAM TFRC SLC1A2 ARRDC3 ASPM DAB1 WNT7B

Column: EMS205222-supplement-table-Table_6_2.xls-Suppl_Table_6-2_Figure_6B-Unnamed_7
Genes (70): BRD8 BABAM1 DACH1 GPSM2 ASPM CKS2 TAOK1 SAXO6 CDC20 CCND1 CDKN3 SDCBP KIF11 NUSAP1 JUN RPS27L CALR DTL CHMP2A DYNC1H1 ECT2 INSM1 CDC27 MEIS2 CDC25C NCAPG HES1 WDR12 RAD51 RACGAP1 HMGA2 GADD45G CCNB2 IQGAP1 SFRP1 SMC2 TOPBP1 BIRC5 CDCA8 GMNN CTDSP2 CENPF CDT1 CASP2 CIT RPS15A SPC25 CENPE UBE2C ZWINT LMNB1 KIF23 EIF4EBP1 CCNB1 CCND2 BTG1 ASCL1 DCTN1 NR2E1 PRC1 AZIN1 SMC4 ZFP36L1 MKI67 TTC28 CDCA2 NUF2 KNSTRN FOXM1 CCNA2

Column: EMS205222-supplement-table-Table_6_2.xls-Suppl_Table_6-2_Figure_6B-Unnamed_8
Genes (85): CCND1 ALCAM DRAXIN ARHGAP33 RACGAP1 FN1 POU3F2 TAOK1 PPP1R9A CDON LRP8 ELAVL4 ITGA6 ID4 INSM1 PIAS2 PAX6 MPDZ MDK LGALS1 PPP1CC FLRT3 EOMES CDC20 NDE1 JUN SFRP1 CALR ECT2 BMPR2 MMD2 ZEB1 SOX1 DPYSL3 GLI3 CELSR1 NREP LHX2 NRCAM DCX CAMSAP2 MIB1 HES1 GPM6B LPAR1 GPM6A CLU SLC1A3 IQGAP1 ZBTB18 PAK3 EFNB2 ASCL1 DMRTA2 WNT7B NEUROD2 VIM EDNRB NFIB VANGL2 EMX1 SEMA5A APLP2 PTN CDH4 SRGAP2 ASPM PLXNA2 TRAK1 ATF4 EMX2 DMRT3 AUTS2 NR2E1 CRMP1 ITSN1 TRIOBP DAB1 ATXN10 MYCBP2 NEUROD6 ZEB2 PHGDH ENC1 TUBB3

Column: EMS205222-supplement-table-Table_6_2.xls-Suppl_Table_6-2_Figure_6B-Unnamed_9
Genes (82): INSM1 ALCAM GLI3 NR2E1 DRAXIN LGALS1 NRCAM DCX PAK3 VIM AUTS2 EMX1 FN1 ELAVL4 ECT2 MMD2 ASPM EOMES PAX6 SFRP1 POU3F2 JUN PPP1CC CALR CDH4 APLP2 DPYSL3 MIB1 ATF4 TRAK1 SRGAP2 DMRT3 PPP1R9A ZBTB18 VANGL2 ITGA6 GPM6A ASCL1 CDON ITSN1 CCND1 TAOK1 DMRTA2 MYCBP2 ATXN10 CRMP1 SEMA5A TUBB3 BMPR2 ID4 PHGDH PLXNA2 MPDZ NEUROD2 PIAS2 IQGAP1 SOX1 EFNB2 SLC1A3 LHX2 EDNRB CDC20 TRIOBP MDK ARHGAP33 EMX2 ZEB1 ENC1 NFIB ZEB2 WNT7B CAMSAP2 NREP LPAR1 NEUROD6 LRP8 PTN HES1 FLRT3 CLU DAB1 GPM6B

Column: EMS205222-supplement-table-Table_6_4.xls-Table_6-3_Figure_6C-SFARI_ASD_RBBP4bound_Apical_progenitor_genes
Genes (31): AGO2 PCDH19 NFIB AUTS2 GRB10 LHX2 ELAVL3 MIB1 SPARCL1 MYCBP2 SEMA5A EIF3G ASPM PAX6 ZBTB20 ITSN1 CDON CNOT1 MEIS2 MEGF10 ZBTB18 GRIA2 DPYSL3 ARHGAP5 DYNC1H1 SOX6 MCM6 TAOK1 NRCAM SLC1A2 CCT4
